Paper: PMC4647106
Source: Rummagene, which extracts columns of genes from supplementary tables. Genes are given as human symbols even where the study used another organism, and not in the table's order.

Column: ajas-28-11-1649.nxml--Gene_ID
Caption: associated with meat quality (Malila et al., 2013), was performed. Primers of chicken genes (**Table 2**)  Primers of genes chosen for quantitative real-time polymerase chain reactionACTBGAPDHHPRTIGF1PDK4PPARDPPIATBP
Genes (8): ACTB, GAPDH, HPRT1, IGF1, PDK4, PPARD, PPIA, TBP
